Paper: PMC6943679
Gene lists read by software from the paper's tables and supplementary files (Rummagene). Names were converted to human gene symbols, whatever the organism studied; row order is not kept.

Column: molecules-24-04549.nxml--Grade; molecules-24-04549.nxml--Tea_Sample
Caption: arranged according to their grades and closely clustered around the centroids. By cross validation (**Table 6**)  Discriminant analysis results for the two types of black teaNumber of SamplesDSD1D2D3D4D5D6KTKSK1K2K3K4K5
Genes (8): KRT3, MAB21L3, ACKR2, KRT4, KRT1, DIO3, KRT5, DIO2
